Paper: PMC10406614
Gene lists read by software from the paper's tables and supplementary files (Rummagene). Names were converted to human gene symbols, whatever the organism studied; row order is not kept.

Column: v1.xml-Table_1-Gene
Genes (42): GALNT3, SPP1, NFAM1, CYP27B1, WNT1, PHEX, CTNNB1, COL1A2, BMP1, SP7, FURIN, CYP24A1, PTH, VDR, GNA11, SLC34A3, SOX9, TNFSF11, KL, PTH1R, KDELR2, TNFRSF11B, PLOD1, DMP1, FGF23, STX16, FGFR1, PTHLH, PPARGC1A, CSF1, ALPL, GNAS, CASR, TRPV5, CYP2R1, P4HB, SLC34A1, COL1A1, SERPINH1, BGLAP, CALCA, CYP3A4

Column: v1.xml-Table_2-Defective_gene
Genes (21): FKBP10, CRTAP, IFITM5, CCDC134, MBTPS2, KDELR2, SPARC, P3H1, SERPINF1, COL1A1, PLOD2, BMP1, WNT1, PPIB, P4HB, SP7, SEC24D, CREB3L1, SERPINH1, TENT5A, TMEM38B

Column: v1.xml-Table_3-Defective_gene
Genes (17): IKBKG, OSTM1, SNX10, TNFRSF11A, PLEKHM1, CLCN7, ITGB3, IGSF23, LRP5, CA2, FERMT3, CTSK, TCIRG1, CCDC134, SOST, MITF, TNFSF11
